Gene lists read by software from the paper's tables and supplementary files (Rummagene). Names were converted to human gene symbols, whatever the organism studied; row order is not kept.

Genes (5): C2, C3, C4A, C5, C7
Column: nihms-734581.nxml--Level_of_Injury
Caption: Table 1. Baseline participant characteristics and changes in the primary outcomes are presented in **Table 2**  Baseline Participant Characteristics and Change in Primary Outcomes following AETPREC2C4C3C8T9C7C5

Paper: PMC4909592
